Gene lists read by software from the paper's tables and supplementary files (Rummagene). Names were converted to human gene symbols, whatever the organism studied; row order is not kept.

Genes (255): HIPK2 LRFN4 MICALL2 ZNF512B IPO13 INHBE ERF ZNF48 ACOX1 TOR4A REEP6 ZBTB46 NSMF SLC7A5 COL5A1 TENT5B PCBP1 SCNN1D LRRC3 TBKBP1 IGF2R CDC42EP1 PLD1 TMEM161A PRKDC HDAC5 PCGF2 SIAH2 TUBG1 FBXL19 CCN1 CEP170B TRAF3IP2 ALDH16A1 NOLC1 NME4 MKNK2 VAV3 FKBP1A SYNE2 NLGN2 PRKAA2 PKN3 GALK1 TRIM47 TMSB4X GNB2 FCHSD2 SH2B3 TRIM28 HMOX1 RECQL4 ZNF687 PDLIM2 HOXA5 ZBTB7B VEGFA HNF4A MYC MCM7 ATXN2L LIMK2 MRPS15 PGP IL11 TFEB UBXN7 INAVA SLC39A14 MARF1 PLEKHG3 IRS1 RNF31 SPTBN1 BAHD1 ARSA PHF1 HPCA TRIM8 EGLN1 SACK1H TEAD1 ZNF503 UBN1 KLF16 MVD SH3BP2 VPS9D1 BRAT1 NR1H4 KSR1 DOT1L MIDN IRF2BPL GLIS2 CDK6 FOSB IRF2BP1 DNMT3B COPE DHCR7 CYP1A1 MED25 MYO15B RPL29 LDB1 PLEKHG4 FOXP4 RXRA CBX2 TPP2 PPP1R37 FOXA2 NFAT5 TPM4 H2AX OBSL1 FST ACP1 IL4R TNK2 AJUBA IGF1R KIAA1958 PER1 GRB7 MVK DPY19L1 WWTR1 FGFR4 PPTC7 GAMT UGGT1 NFATC2 ARCN1 TEAD4 TFR2 SNRPA ZNF579 ADRM1 COL2A1 DNMT3A UTRN SERPINE1 PER2 CCDC86 RPS13 ZNF598 HNF1A MSL1 STARD13 SIK1 DCDC2 FHOD1 RHBG LZTS2 TRUB2 NAB2 CX3CL1 ZBTB17 RPL27A HDAC7 SDC1 NFKB2 ZMYND8 APOB GIGYF1 CDR2 FOXC1 NEDD9 GRPEL1 MMP2 VASP DVL1 MACF1 HES1 PCSK9 NEURL4 RNF19B FNDC3B FOXA3 TRAF7 SPINDOC SLC39A10 NT5DC2 RABGAP1 NR4A1 DST SMG1 PLEKHH3 KMT2C PRMT2IP EDC4 LMO7 FBXO6 REPIN1 LGALS1 UHRF1 SH2B1 FOXA1 SOCS1 TBC1D9B SOX13 CAPN15 MBD3 ZBTB42 PLIN2 PEG10 SLC16A1 EPS8L2 NT5DC3 FSCN1 INPP5E SLC16A3 SEMA7A SMAP2 BHLHE40 TTLL12 FGFR1 KMT2A SLC2A4RG SPPL2B HERPUD1 SSBP3 RIN1 CAT ERN1 GRK2 PDLIM5 CDT1 NF1 OSGIN1 FADS2 TPRN B3GAT3 CALM3 BCL3 TNS2 CLSTN3 HSDL2 BOD1L1 DHX34 ALDH3A2 UBE2H TIMP1 TGFBR3 RBM28 FAM222A MIMS2 SSBP4 STAU1 BANP FOS CNOT12 TTBK1
Column: 13073_2022_1036_MOESM10_ESM.xlsx-Liver_ROSI-Gene

Genes (542): GABRE NFE2L2 GRPEL1 DLX1 NET1 PDGFB ZMYND19 ZC3H12A MGAT5 DIDO1 ARL5B CDK9 INHBE ANKRD13D NFKBIE ASXL1 DAB2 DDX17 RHEX ATF7IP PPP1R16A IER2 MIDN IGSF8 ADNP RRS1 PUM1 NUP58 CEP350 TLE3 CITED2 PRKAR1A PCYT1B CEP85 JMJD1C DDX42 HNF1B PLEKHG6 GSE1 INPP1 OGT TRAF4 CDR2L HDIP1 F3 NR2F2 S1PR2 MAP2K3 PPARGC1B KLF9 KLHL8 RACGAP1 GLUL NR3C1 ERN1 SRSF7 DHCR7 HNRNPF FOXO1 CDT1 UGCG FBLIM1 HNRNPAB AVPI1 KLF6 AJUBA HEXIM1 CLIC1 SH3BP4 MAK16 CALM1 CCND1 ZNF443 RELT LPAR6 ID2 TOP1 DHRS2 NOM1 ARID5B KCTD13 MBLAC2 SERPINE1 SAT1 GCH1 NKX3-1 LARP4 ARL4D SQSTM1 ID3 TLNRD1 SERTAD2 RPL13A AFP URB2 CCN2 SERTAD1 SLC20A1 CSNK1E MYO10 IER5 SERPINB9 BCOR SIX1 ARHGEF2 CSGALNACT2 FAM169A CBX4 FAM110B PIPOX ZFC3H1 KBTBD8 MTA3 RRP1B CCM2 NES PLAU TTK BFAR ACTB GATA2 MXD1 ARID1A XBP1 PPP1R10 ASXL2 FOS UCK2 CAMSAP2 CDKN1A KANK4 PWP2 TNFSF9 SMTNL2 TIMP1 ITPRID2 ZFP36 RASD1 LRP8 NR2F1 GADD45A ELK3 KLB AKAP1 ANAPC1 KRTAP4-4 PPM1F KCTD5 NR4A1 ICAM1 NIFK ZFHX3 PIM1 CDK6 RND1 POLR1B FOXN2 ZFAND5 RASSF3 IGFBP4 TDG LETMD1 STYX TRIB1 MRPL50 KLF11 HECTD1 TNFAIP3 FGFR1 LDLR PHLDA1 EZH1 ADAR MID1IP1 PFKFB3 FAM193B HNF4A CDK17 GLS ARPC5L BRPF1 MINDY1 MICA RRP9 MAPK6 UBE2S ZC3HAV1 ZBTB9 KANK1 EPHA2 PIP5K1A PTPN1 LIMD2 AKIRIN2 BMF NUPR1 SGK1 LARP4B RIOK1 UBXN7 AMD1 PHC2 ZNF503 NCOR1 JMJD6 B3GNT2 MIEF2 AMBRA1 NCAPD2 PPM1D APOH KBTBD2 FOXA3 TRIM47 AKIRIN1 ECPAS EPOP RNF25 MAFG APOA5 HDAC5 MLX HDHD3 NKX2-5 PROX1 FGB PALB2 NFYA GOT1 ITGA7 UTRN ESRRA RAB11FIP1 DLX2 ZFAND2B OTX1 PLK3 TERF2IP IRS1 NFATC2 EGR1 RBM38 SPOUT1 DNAJB1 KCTD7 HMGCR ELP1 FZD4 MDM2 NFIL3 E2F6 ELF1 AIRIM NKTR ARHGAP21 RFC1 TGIF1 MICALL2 ATG16L1 JADE2 ESF1 KDM7A CNKSR3 LTBR FOSL1 TMC6 NOCT TRIB3 SINHCAF CPSF6 ITGA3 CBARP DDX5 PLPP3 TSC22D1 FBXO31 GMCL1 RHPN2 ERRFI1 CCNL1 FST XIAP RPL13 SYBU RHOB FKBP5 BAIAP2 NOP2 PLAUR SEC31A SON IGFBP1 BAMBI ASB13 TNKS CARD9 KLC4 ANGPTL8 RYBP DDX21 MVD ZBTB40 SYNPO JUNB E2F3 ZMYM3 SPRY1 SLC1A5 CAVIN2 ARHGEF3 ETS2 ZYX NUFIP2 BCL6 HBP1 PPP2R2C TP53INP1 C11orf68 SECTM1 LMO7 TMC8 IFRD1 CREB3L3 HSPA1A GDF15 SALL1 C2CD2L GRAMD1A TRIM15 TNFRSF10B ZNF217 ARC PKP2 SLX9 ISG20L2 ADAMTS4 ZNF792 ICOSLG PGF SNX33 PNRC1 AXIN2 TGFB1 FGA ITPRIP FKRP VAV3 SNAI1 SACK1D SLC2A1 DNAJB9 TRIM11 ACSL3 UBR5 NONO CMTM3 DUSP22 CARD10 RAB3A ADCY9 ZBTB38 SP1 MCL1 CD2BP2 NR1H4 MET NR1D1 KMT2A LRRC8A GPAM ID1 NF1 MTMR4 JUN ATL2 TSPYL4 ZNF775 ITGA2 SLC16A3 PEX13 TRIM71 FAM91A1 H3-3B RFX1 LENG1 KMT2E ZNF552 ENO2 PEG3 RRM2 MISP IER3 BHLHE40 NAB1 LIMK2 LRRC8B NIP7 PRKDC FOXA1 LIPG ZNF121 H1-0 GADD45B IL4R CDR2 DDAH2 EIF4B CASP10 PCF11 PIK3R1 RIN1 RABAC1 SMTN EDN1 COA3 GREB1 HMGCS1 MLLT6 FXR2 UIMC1 CCDC85B ANKRD17 NFE2 VASP KAT7 KMT5A HSPH1 ULK3 SEH1L SLC12A2 PRPSAP1 SLC4A7 PPP4R3A PCDH1 PPM1B KCMF1 MRTFB BRD2 BCL2L1 TNFRSF1A WEE1 SPRY2 KLF10 TUBB4B TBX4 COBLL1 IRF2BPL TP53RK KAZN FOXC1 FAM3C AKAP12 DHRS3 CBFB PHETA1 HES1 RNF144B PARP16 TBX3 PEG10 FILIP1L ZFX PRKAB2 PDLIM7 ENC1 IL11 TMEM120B YWHAG NCOA6 TNS4 NEDD9 ATG14 UBE2W CAT ZMYND8 ACTG1 ATAD3B IGFBP6 GTF2I PPTC7 PPP1R15A KDM6B DUSP1 NAB2 NBR1 PCM1 CDKN2B NSUN2 CYP1A1 TRIM24 RPS5 CSNK1D SURF6 LGALS3 TBX2 MARCHF8 CHSY1 TENT5A MAP3K14 SRF KANSL1 DUSP7 SIK1 ALB HIC1 SMAD7 APOL2 ST3GAL2 ZNRF3 UTP3 C21orf58 PELO LGR5 BBC3 HOMEZ CNOT1 ZNF275 GRK2 EP300 CBLB LIME1 DUSP4 LYAR KHDC4 VEGFA PAAF1 DYNLL2 MAFA RHOBTB1 MON2 SLC30A10 RBM5 EVA1A MIDEAS ADRA1D SOD2 ZNF101 CCDC86 TACC1 TUBB6 EIF1 PEX11A
Column: 13073_2022_1036_MOESM10_ESM.xlsx-Liver_SB20-Gene

Genes (730): NR1D1 AKAP12 SERTAD3 ENC1 CDC42EP2 CGNL1 ZNF740 DLD AMD1 WSB1 USP34 TTC9C ATXN2L ORMDL3 DNAJA1 KRT19 SRSF2 RNF41 MON2 TJAP1 MTHFD2 ELOVL6 SLBP SRRT PPP1R10 PPP1R13B HMGCS1 SRRM1 SLC7A1 AMOTL2 NOP58 TRIM15 SIRT1 ARID1A TLK2 TIMM13 RANBP2 CAPRIN1 CASP3 RHEX BMP4 DEPP1 ZNF594 PRKAB1 EGR1 CDK13 NR2F1 CSNK1E USP6NL SON MCM4 CHEK2 CEBPB NBPF1 MB21D2 SPART MSMO1 YWHAH HSPA1B PPM1K TLE3 PRKAB2 ZCCHC14 PHYKPL SUMF2 ERP29 MRM1 TNS4 USP9X PHKB PDGFB ARID5B ASXL2 CTNND1 GPD1 HIPK2 UTRN SLC7A2 PPP1R15B GNAZ NSDHL ALDH18A1 DLG1 ANKRD13D SYNPO JADE2 CASP2 FLVCR1 KSR1 EEIG1 GABRE AHCYL1 PTGES2 STX16 BBC3 FAT1 NECTIN1 UCK2 FAM193B GATAD2B ZC3HAV1 MVK ARHGAP5 RBM24 TRIAP1 SPTAN1 ELF1 MSH6 PWWP2B GIGYF1 ULK1 SMYD4 PRKAA2 SOWAHC RPL13A ZC3H7A ZNF217 BTG1 IMP3 ZNF552 RBM4B LUZP1 CCN2 NUFIP2 LZTS2 DYNLL1 NCOA5 ZNF587B SRSF1 DHX15 TRIP10 H1-0 AK4 PROSER2 BCLAF1 ACSS2 RRP8 RASSF3 TASOR2 RDH13 CAND1 HAX1 JUN DUSP14 ABCA1 FOXQ1 SCD ESRP2 ALDH1B1 USP7 PGAM1 DIXDC1 ARFGEF2 REXO4 CHAMP1 FGF21 THBS1 LITAF CYCS TIMP3 TENT5A ZCCHC8 FOXO1 DIDO1 ELF3 KMT5B ETV4 EIF1 ISOC1 APBB2 CPSF6 UGGT1 RIF1 ANKZF1 SLC38A2 ARSI CSNK1D NEDD4L POLR1A RNF4 FST TRIM24 CSNK2A2 ALDH2 MYO10 SH2B3 CNP JMJD6 AHNAK AHR ACSL3 DICER1 PSPH ID4 PPP1R18 G3BP1 DDX39B BCOR HACD3 JUND UBP1 TOE1 CIDEC SRC HACD2 HINFP BMF TSSK6 PHETA1 IRF2BP2 DDX42 RAB11FIP4 ASNS NUP62 CORO1C SEC24D PEG3 MGA NIPBL KLHDC10 MAFG BTN2A1 MLH3 PNP MEF2D SERTAD2 FOXA1 TARS1 GIGYF2 RSRC2 MKNK2 UHRF1 GTPBP2 BAHD1 CCND1 TMEM79 APOB RAPGEF5 ALDH5A1 MRTFB NT5DC3 CLK3 ARRDC4 HSPA1A SLC30A10 ERF KCTD9 CRYAA SMAD7 NUP42 CEBPG JAK1 ZCCHC2 SLC7A11 TRIM56 INPP1 KIF3B GDAP1 LETM1 CNN3 TP53INP1 LRIG3 TRMT6 TMEM39A ZMYM3 TAF4 GEMIN4 KDM4A HERPUD2 KRTAP4-4 PTPN3 RBM12 TRIO DHX29 ASH1L PCK2 VCL ZNFX1 SESN2 IGFBP1 TBP ALKBH1 GORASP2 GMNN BAMBI PIM2 IRAK2 ZFP90 IFRD1 KLF10 PDE4DIP ATG14 FAM111B C2CD2L H2AC6 GLUL INSIG2 VEGFA PPCDC JDP2 REEP4 CDC6 MTMR4 ARMCX3 F2RL1 ABL2 EGFR FSCN1 PIM1 NFYA CCNF SMG9 ALG2 ALMS1 NEDD9 INHBE SLC1A5 SLX4 SAR1A SQLE AP1G1 HSPA8 XPO5 RHOB IFFO2 PSAT1 TIAM2 TNKS2 ZFHX3 PCNA HSD17B12 HERPUD1 HEXIM1 ZNF48 LAD1 ATF3 POLH FAM76B CITED2 VLDLR KPNA3 CLK1 HLA-E MKRN1 CDK17 ELOA ARID5A KDM6A EVA1A EZR SRSF7 RFFL SRSF3 HMOX1 FADS1 CBLB HHEX POP7 SSR1 INO80E RASSF7 DDX5 H2AX NCOA7 CLK4 ATP2A2 PKD1 CSE1L TRIB3 FOSL1 LUC7L3 SEMA7A AKIRIN2 GDF15 RABGGTB BRD1 TIMM44 ERRFI1 DUSP3 NUP153 MYCL DGKQ KRT80 PRRC1 AXIN2 NOB1 MTCL2 PHGDH RAD17 ABCG8 TIMM17A ACLY MOCOS SEL1L SASH1 USP47 BHLHA15 PHLDB1 ODAM CYP1A1 CCN1 BHLHE40 PRSS8 P2RY8 GCC1 USP13 NCOA3 ABCD3 LUC7L CNOT8 MYC RHBDD2 SLC25A6 CBX2 KLHL25 SLC7A5 UBR5 TMT1B HSPH1 HDAC11 TSC22D3 NFE2 SYNJ2 MIS12 CBFA2T2 ARHGEF17 EDEM1 SH3BP2 FRYL BTG2 TMEM167A CREB3L2 ANKFY1 POLL MARK4 DDX3X ATP9A PMM1 FGL1 GATA6 FYRD1 NCR3LG1 PKP2 IVNS1ABP TLCD3A RNF216 NLE1 SPCS3 PDRG1 TRIB1 CCDC28A ARL4D DNAJB1 SLC1A4 NKD1 KMT2E RARS1 HNRNPLL ZBTB38 CERS4 RND1 CDK9 ZNF276 NAT14 ZNF517 MAT2A LMO4 ITPR2 MAST3 GSPT1 ARMC8 SMPD3 RTKN CEP350 EIF4G1 TSLIG3A GPT2 DUSP8 SRSF4 SRSF6 SEC23IP ARHGEF2 CALCOCO1 GPM6B PPP1R15A NOL11 NACC2 GAB2 CDC25A MXD1 EPM2AIP1 ELP1 CCDC174 SHMT2 CDK12 ETV5 NUPR1 EPPK1 UBL4A TMEM121 GOT1 AHDC1 AP1M2 PEG10 G3BP2 UBC SMIM30 WEE1 SLC3A2 FHOD1 THRAP3 DNAJB9 FASTKD2 SYNRG MRPL10 IRAK1BP1 CLTC AMER1 ZBTB46 EIF2S2 CARS1 ERN1 PIAS3 NUS1 TBX2 IWS1 NECTIN4 FOXJ3 SACK1D LATS2 SLC19A2 C2CD2 ID3 ANAPC1 LBR RBBP6 OSMR DDX17 ARHGAP26 DHRS2 IPO8 TAF1D TUBB1 UBL5 KLF16 TNFRSF10D TAF5 CBX4 C1orf198 PCF11 DCDC2 MGAT5 TMEM214 ETS2 AARS1 SMC4 CARD9 PRKDC ATF4 BAG3 UBE2Q2 RNF44 ID2 H1-2 BCAR3 NUAK2 SDC4 HECTD1 REV3L PTRH2 SPRY1 TOP1 NFAT5 LAP3 LIMK2 UBR3 RBM5 PLSCR4 WDR33 AVPI1 MGME1 CHPF2 TTC21B EIF3A DYNC1H1 SAR1B LRATD2 DHCR7 SETD2 TAT CBS TP53BP1 TAF8 GRAMD1A LPCAT1 TEPSIN HK2 TGIF1 SNTB1 S100P PTGR3 HMGCR SOCS1 MNT IFFO1 UBE2G2 GTF2A1 CDK6 SLTM TASOR ZNF408 CERK CAVIN2 TMPRSS3 TIA1 ZFAND3 YTHDF2 CHD4 PARP4 STARD4 QSER1 IKBKB UNKL C19orf25 NFE2L2 TFAP4 TNRC6B ZC3H6 FDFT1 FEN1 TPM4 ANGPTL8 CLN8 LMTK1 CTH PGF ITPRIP ID1 U2SURP PELI1 TJP3 UBTF TAMALIN HEATR1 BCORL1 CCDC9 RCOR3 APOL6 PLEKHA1 SETX NOL8 MACF1 TMEM268 TNFRSF10B SEC16A CHMP1B CLDN1 UBN1 KBTBD6 NET1 PDE9A SRSF5 ZNF783 SMOX DCTN5 INO80 EHD1 PCIF1 HIRIP3 CIRBP SNN TUBE1 DESI2 ESYT2 PEX11A SEPSECS KPNA2 RANBP10 BLTP3A SUPT16H TNFAIP3 GRPEL2 ZNF792 SREK1 BCAT1 KLF15 DDX3Y EIF4EBP1 SLU7 COA3 SCAF11 LACTB IGF2BP1 CDKN2C RBSN PPARGC1A SURF4 HSPA5 ZC3H12A NFKBIA YARS1 CCNG2 CLK2 GPAM KANK2 SORBS2 PDE12 APOL2 UAP1 DNMT3B CIC LTB4R KLHL36 HMBOX1 DDIT3 MRPS27 TTC3 TBX3 KIF20B ATF7IP2 POLR2A TNFRSF19 SAT1 SEC31A SMTNL2 GPANK1 PHC2 ZNF581 MKI67 AKAP8L
Column: 13073_2022_1036_MOESM10_ESM.xlsx-Liver_SP60-Gene

Genes (1262): PPM1K ENAH FYN KMT2A TNFRSF10A SIK1 CEP350 CITED2 TRAF2 KCTD15 CLINT1 NABP1 WDR3 CDT1 TRIM71 HDHD3 WNT11 FBLIM1 NOTCH3 RIOX2 SYNJ2 PDE9A TTC3 ASH1L ADAMTS10 TSLIG3A AVPI1 ZNF764 DENND4C CCDC170 MAP4K4 NRP1 PLXNA2 AIMP1 STAG3 BCL3 SLC7A5 RCOR2 SMURF1 SSNA1 UBN1 ATP1A2 RASSF5 LYL1 COMP LIMA1 RNF43 EPO PFKFB3 ZBTB42 PCGF2 CHRM4 COTL1 SETDB2 ID2 STC2 SEL1L NOB1 ITPKA VMAC NCOA4 ATXN7L3 TFPI ANKS4B PPP1R13L SOWAHC MLLT6 LOXL4 SIX4 PCDH1 PIP5K1A KLF10 C1GALT1 CSNK1E RPF2 NDRG2 CDON TRIM8 ABCA5 PKN2 MBLAC2 ZBTB35 PPM1A NOP2 OSGIN1 TJP3 MAP7D1 REV3L SCML1 XBP1 GSTA1 NR1H4 G3BP2 GMNN PRKAR1A TESC MSI1 RRAD PHETA1 VAV3 FOXA1 PEG10 FNBP4 MARK4 FEM1C TBC1D14 STMN3 THUMPD1 MEIS2 ZFPM1 LARP4 SLC30A1 CCND2 CBX4 PPP1R13B ACADSB CDC20 PTPRH TIMP3 KLHL21 ASXL2 GIPC1 GAPVD1 ITPR2 MAFG ATF3 NBR1 NEDD4L CBX2 PDGFRB FSAF1 TAF4 ACTN1 MAK16 PPRC1 PCK2 IHH PRELID3A WDR43 GPSM1 DLG3 SAMD1 NR2F2 TAF1D EIF5 ABL2 DDX24 IER3 KDM2A RILP SOX13 S1PR2 DLC1 NCOA3 TUBB1 INF2 PKP2 SLC7A11 NFIX PAWR SOS1 INPP1 TNPO2 HEATR5B CIAO1 GCGR BMPR2 SSBP4 B3GNT2 CDK19 ETV4 FGG GATA6 MACROH2A2 RASSF7 IFNGR2 CLDN1 PGM2L1 TSC22D4 TRIM65 GPC1 KIAA0040 SUMF2 SH3BP4 SSBP3 FBXO38 KLF3 LGR4 SKP2 CBFA2T2 KLB NFE2L2 MED1 TMSB4X DVL3 MRPL50 AP1AR SH3GL1 KRT80 NUPR1 PER1 GRB10 CMIP ZYX TINAGL1 URB2 ODR4 PLEKHF2 CEBPA KCNJ10 PDLIM7 ZNF792 ALDH1B1 CPT1A ZNF827 CDH1 PRKCD CEBPZ PLEKHO2 HAPLN3 HR NET1 VSNL1 RHOB SRC NOP16 SIRPA PLD1 TRAF3IP2 ZBTB1 CDK6 CPLX2 SEH1L SMAD6 TUBB6 NECTIN2 CPLX1 PRKAB2 FAM161A ASB1 SELENOI TMEM41A CEACAM1 NHLRC4 CSRP1 PLCD3 SNTA1 SHH HS1BP3 TNS1 VASN FHOD1 EPN3 GDF15 MCL1 NOP58 ACOX3 LANCL1 AIRIM SCAI RBMXL1 ATG16L1 ZNF771 ABCE1 PGF E4F1 SPHK1 VEGFB A1CF FAM43A CDKL5 PRF1 CNOT8 GPAM DUSP8 MAFB SERTAD1 CHD8 SEMA3B ID3 NIP7 MRAS FZD8 RDH11 RELL1 IGFBP1 KLHL14 IER2 WDR36 STX1B SH3BP2 HOXA3 LMO7 ACTA1 STYX FOXA3 PPP1R10 EVA1A FGFRL1 ZBTB38 TRIM47 CRY2 HPCAL1 GATA2 UNC13D PHYHIPL ATP2A2 TMBIM1 RRS1 SYBU SINHCAF CCDC68 RAB11FIP3 MYORG BCL2L11 DDAH2 ZFP36 PPAT TNFRSF1A RAB30 PROX1 AGAP3 NKTR CCND1 HMOX1 TJAP1 HHEX DUSP14 UTP20 PTRH2 ST3GAL2 DLX1 PLEKHG6 HSD17B12 USP27X SPSB1 CCDC12 TNFAIP3 NKD1 EDARADD C6orf132 AHDC1 ORAI1 SLC1A4 EPHA1 PDGFA TOMM70 PLAC8 CEP170B TLE3 MAP3K11 USP54 RND1 EFEMP2 ZNFX1 ABCD1 ACSF2 AXIN2 SALL1 CERS4 OTX1 JUNB SLC2A14 NFKBIZ THBS1 REPS1 SLC31A1 USP35 RARA DCDC2 DHRS3 ZNF608 TFEB CERS6 ALDH2 PLEKHA7 LTBR FAAP20 TSSC4 KLHL25 ZNF507 FZD5 FOSB ACSL5 CORO1A JAK1 FLRT3 OTUD1 MET JDP2 PGP ATF2 PLEC NCR3LG1 PDP1 ARID5A PPP2R1B LPAR6 LIN28B PRKAB1 FOXO1 ABCA1 CERK MMP2 ENO2 TOB1 HNF1B CAVIN2 PIM2 CDC42EP4 P2RY2 MYPOP NOC3L SALL2 DHX15 IL1RAP MEPCE HES4 UGCG ABHD18 ADH6 ZNF503 RIPK4 ZNF362 EPPK1 TNFRSF19 OTUB2 CHST3 KRT8 MSMO1 CSPP1 FLOT1 PLEKHA4 AP5B1 GCC1 TRIB1 BCAR1 CEMIP2 PITX1 ARID3A DNMT3B NOLC1 CHKA PRKCZ PPP1R15B ID1 PUM1 KBTBD2 VTN PRP4K KAZN WWC1 LRIG1 ACOX1 CNKSR3 PCK1 NT5DC3 PLPP3 GAS2L3 CYCS PPP1R14B ACSL4 SLC25A30 IRF2BP2 NR2F1 TENT5A THOP1 SMC3 ECI1 NAB2 MDM2 SLC4A2 IGFBP2 ARID5B MFHAS1 TERF2IP SERTAD3 EGR1 SBK1 CDK5R2 SLC2A1 PNKD BYSL BAHD1 PDLIM5 GEMIN5 PLXND1 PDLIM2 ARSI CEBPD TMT1A RPL7L1 ESRP2 SMAD7 KANK2 ERF NAA25 PPP1R37 FOXO3 SEMA4B DENND10 KLC4 ARL4D SLC7A2 POLR1B CDC42EP1 MICAL1 AOPEP IGFBP6 SPTBN1 BHLHE40 AP1M2 HES1 HECTD1 SYNPO GCH1 ARHGEF18 BBC3 DNMT3A CMTM3 ACVR1B DDX3Y ABCD3 ELF1 BIRC3 EEIG1 SLC6A4 ZNF768 SULF2 KCTD11 EMSY SH3PXD2A NT5DC2 FOXQ1 TYMP CDKN2AIP AKAP1 SOX9 LMCD1 MAFK ERRFI1 PPP3CC HSPA8 TOR4A FGF18 HEY1 TAF1A CRIP2 ARHGAP23 HSD17B2 ARHGEF3 RNF144B AGPAT3 ZNF101 CEBPG SLC16A6 WDCP SQSTM1 TGFB1 PEG3 PRPF39 AMOTL2 APLP1 ISYNA1 CDKN1A FOXA2 CORO2A UBASH3B BAMBI WDR26 ELF3 CAMSAP3 CXXC5 USF2 VEZF1 EEPD1 ERBB3 SERPINE1 GPRIN1 MXD1 RTKN LBH PACSIN2 NFIL3 DHRS2 PATZ1 ABHD6 KDM4A ASAP3 NECAB3 RAB3A MAG INTS6 H1-0 TRAF3 GRAMD1A AK1 S100P DUSP7 DLK2 HOMER1 REPIN1 HDAC7 DNAJB9 TBX3 HNRNPF LTV1 ZC3H12A SGK1 IL1R1 ZNF579 SFI1 DBN1 KLHL8 MIMS2 NOP56 RBM47 MSL1 TEAD4 DUSP16 DDI2 TSC22D1 AP1G1 SERPINA5 PDGFB ECE1 SCNN1A TM4SF1 NHERF2 CYP2S1 FURIN SLC39A10 STK17A PPIF GRAMD4 PIK3CD KLHL23 PLEKHJ1 LIFR JUND RLIG1 DAPK1 CST3 CTDSP1 LITAF RBM38 KLHL42 CGNL1 CXADR BCAN PCM1 IL6R EZR PRRG4 NDEL1 PTP4A1 TUBB4B HDAC11 LRFN1 ZNF688 MAPK13 LIPG WDR75 MARCKSL1 C1orf116 ANGPTL4 NR2F6 POLR3D FOXP4 SETD1B COBLL1 RANBP10 NR1D1 ACTN4 FAM169A BCAR3 BCR YPEL3 NINJ1 ARHGAP18 RNF114 USP2 RABL6 RGS3 ELL2 HERPUD1 JAG1 ELF4 GCLC MTMR4 PUM2 TGFA RHOC DOK4 ADAMTSL4 ZCCHC10 CAVIN1 RNF168 TPSG1 BCOR SERPINA3 KIDINS220 EDN1 LYZ SPIRE2 ITGA2 ARCN1 OAF ZNF518A PDP2 NACC1 SCN1A RMND1 SMTNL2 UCK2 IL4R PPID SESTD1 UGDH ELOA EIF2AK4 RHOU IKZF5 SIAH2 UPF1 ARL5A C11orf68 RAI1 SEPHS2 INHBE MICALL2 SCYL2 C1orf174 NADK2 TLE1 RRP7A SPRTN BCL7A SRSF6 LRP4 KLHL18 CCP110 PLEKHA2 AMD1 EEF1A2 ACSL1 ZBTB2 ZNF48 RHEX DUSP9 CDC34 EPM2AIP1 SIN3A RCC2 RFFL SEPTIN9 USP36 NECTIN1 LPIN1 ZKSCAN1 CTDSP2 NOTCH1 TMEM51 CTSH MYO1C PREPL ZNF331 LIN54 FBRS SSTR5 GPT2 PELO FAM217B ALDH18A1 SLC2A3 ACVR1 DIPK1B TNFAIP2 RALGAPA1 LZTS2 COL9A2 EXOC5 ULK1 TANK EFHD1 SAT1 MFGE8 INPPL1 RNF38 FAM117A SMAP2 AGPAT2 TRIM56 NUDT18 ERN1 WASL SMAD3 DESI2 METTL3 ZC3H4 DDX3X RPS6KA3 DPEP1 HYCC2 SEC23B JUN CTNND1 ACOT1 IFNAR2 BMF TNFSF10 LRP5 FLRT1 SPIN1 PCYT1B ERMP1 ZNF780A SAMD11 IMPA2 MRPS23 NUBP2 RASD1 PRRG1 ERBB2 KLF7 SHB CIP2A KDM7A GNE AHR FILIP1L CLIP2 TTLL12 CDK12 REX1BD DST TJP2 SEMA3G MGAT5 CARD10 ASPSCR1 TTBK1 ABTB2 PDZD8 DDR1 ABCG8 DIDO1 HAGH SLMAP ZFP36L1 B4GALT1 PLSCR4 POLR1G HSPB1 RHOBTB1 SGCA RARG GDPD5 ENC1 PRR14 FGL1 DDN ZNF275 TNFRSF10D FOXP1 FOXN2 STARD13 TRIP10 SEC14L1 SLC20A1 APOB GNAZ HIPK2 HNF4A COL9A3 ZNF703 MNT PPARGC1A IMP3 MBNL2 SACK1D NBEAL2 BIN1 NFKBIA ZNF592 ZFX DAB2 PXK KLF6 ALB CCDC154 EXOSC6 AHCTF1 GPRC5C CLDN9 PDE12 GPD1 SORD ASS1 TMEM39A CISH FGFR3 PLEKHH3 TGFBR3 DIRAS1 TAGLN2 NRP2 PHLDA1 DYNLL2 TIFA FHL3 ANGPTL8 GOLIM4 RBFA CLCN5 DKK1 NEK6 HIC2 SEMA7A TBC1D10B JADE2 LMTK3 GCNT2 TGFBR2 GADD45A KBTBD6 ZHX2 ZNF597 ID4 FAM8A1 TNK2 HMGCS1 PHLDA2 KDM6B GLIS2 CTNNB1 RFX2 TUFT1 BMP1 LCOR SACK1G MRPS30 ZBTB11 MRTFA SERPINB9 E2F3 LMTK2 DYNC2I2 ZNF217 CCN2 TLE5 SIK2 PLEKHB1 LRRC58 TSKU SMTN CCR7 ZMYND8 HIVEP1 MTSS1 DDX21 FSCN1 DMTN TAGLN DUSP10 VTA1 PTCH1 NYAP1 EPS8L2 NFAT5 ZCCHC14 RYBP PWWP2B ZBTB4 ATAD1 SLC16A5 PANX1 TMEM169 FGA TBL1XR1 ARL8A RNF24 ADRA2C KLC3 AGO2 CNN2 NR4A1 CABLES1 USF3 LIMD2 HIVEP2 LDLRAD4 GRPEL1 KLF13 KIFC3 ZHX3 BDP1 AMPD2 HOXA5 NEK2 PRKD3 DACT2 HDAC5 ITPK1 GSN RTN2 RACGAP1 SMARCD3 SBK3 UBTF FNIP2 UBR3 NIFK HIP1R ANKRD17 NINL MIEF1 OPRD1 AP4E1 TP53RK ABCC2 SNAI1 NUP153 CDC42SE1 IRF1 PMEPA1 PALM TRPV4 NACC2 TBX4 MYH9 LYAR TMC6 PTPN12 BRCA2 SURF6 NRSN1 KSR1 MGME1 BPNT1 GATAD2B MISP F2RL1 BIRC2 AUTS2 MEF2D PKP3 FZD7 OGT RHPN2 CYP24A1 AXL THRA DDIT4 CLCN3 SKIL TNS2 SDC4 AKR1D1 MARS2 MRM1 TRIM26 CASZ1 SOCS5 PLCG1 FST RHOD GADD45B RHBDF2 CLIC3 CAPS RNF44 TOX3 CGN ENO3 NCOR2 SLC16A3 MRPL2 PLIN2 DOK7 TAMALIN ISG20L2 TBKBP1 KIRREL2 CCN1 CCDC117 CNOT12 MAFA TAPT1 CARHSP1 SKI AIFM2 RAP1GAP HMGCR PWP2 CDR2 ATP1B1 EPHB3 GCM1 PVR TMEM245 SLC39A14 CDKN2D RCHY1 AQP3 CCDC9 NECTIN3 PHLDB1 ADRA1D SNX33 GSE1 PHYHIP CHLSN PPP1R18 MIDN SIPA1 SMURF2 SMAD9 FGD6 CSF1 F3 KIAA1671 DAG1 VASP ASAP2 KCTD21 CEP170 MIDEAS MLX ITGA3 NUFIP2 DSC2 DCAF4 RUSC2 B3GNT9 PNMA1 IGSF8 BCL9L PCBP4 USP11 LONRF1 IMPA1 MRTFB FRMD8 CASP3 FAXDC2 ARHGAP29 TGIF2 TRIM24 TBC1D9 UTP11 TEAD1 EPAS1 ARNT TAB3 ABCG2 IFNGR1 NIBAN2 ZBTB46 MGA NES PSPC1 NCOA7 ZC3H12D LRRC8A DLX2 NOL11 CRYAA ARHGEF16 PTAR1 GLUL KDM2B KCMF1 KLHL26 KLF11 PPP1R9B NUAK1 SESN2 BCL6 TNFRSF12A NEU1 AEN SEMA3F BCORL1 C6orf47 ACOT7 KEAP1 TOB2 CUEDC1 AKT1 SENP2 TUT7 TMEM33 PDE4DIP IRF2BPL PLCB3 EVPL DUSP1 CCDC127 ENPP1 TCF7 PIM1 ESAM ANXA5 GNAI2 IL6ST TFB1M DNAJB1 TRMT11 FAM171A2 TPM1 TP53INP1 AGO4 TTC21B ZMIZ1 NFIC MDFI NCS1 SYNGR3 RPRD2 FAM222A TGIF1 PHF3 CLTB FAM20C EGFR PIK3R1 BMP4 FES SFXN3 MAP3K8 DTX4 DAB2IP TRIM15 BTN2A1 SLC60A2 MAT1A RORA RXRA UTP15 TEX10 CIMAP1B TXNIP MYC INAVA EPHB4 RIF1 CHST15 STAG2 ZNF775 SNRK VMP1 SOCS1 WEE1 FABP1 NR3C1 LMNA MDK TPM4 SNX22 RUNX1 PEA15
Column: 13073_2022_1036_MOESM10_ESM.xlsx-Liver_TGFB1-Gene

Genes (540): SH3GLB2 DVL1 CHST15 EPB41L2 HIPK2 NFE2L3 NBR1 RND1 CARD9 PLEKHG4 MACF1 HDAC5 DYNC2I2 SACK1H HOOK3 PLD1 TFPI ETS1 ALAS1 PPP1R15A PGF SDC1 H2AX TSLIG3A CHTF18 VPS9D1 IFNGR2 FRAS1 EPAS1 SPATA2L TGIF2 MYL12B CBX2 NUAK2 PEG10 CAVIN2 TPM4 CD83 HNF4A DYNC1H1 PDLIM2 MTMR4 ASB13 UBD REEP6 ENO3 TFAP4 CAP1 PTCH1 APOL2 RNF213 SSBP4 ISOC1 UTRN EPS8 PPP1R12C RANBP10 STK11 PRKDC MAST1 DBF4B INPPL1 VGLL4 FOXJ1 CSNK1G1 CDK19 LCMT1 IFNAR2 PRMT2IP FAM171A2 PATL1 CLIC1 SECTM1 IFNAR1 USP13 PPP4R2 VCL NCR3LG1 DDX21 KHK RPL27A NAB2 CES3 SFN KDM2A JUNB CYLD ICAM1 NFKBIA SOCS6 RABL6 ABAT CORO1C YWHAH DNMT3B MXD3 FNDC3B SEC23IP PLEKHA1 CTNND1 SESTD1 F3 DBP ZNF552 TNFAIP3 ANO9 CAMSAP3 TRIM45 CNN3 GSE1 GLRX NFAT5 FRMD6 STAP2 SIK2 RECQL4 BMP4 BAZ1A OTUD1 SIRAL2 SMO COL1A2 KIAA1217 MAST3 IL32 PALMD SLC7A11 SERTAD1 RELB TRIM28 PIK3AP1 MARF1 SLC39A14 IPO13 GBP2 P3H3 DMPK BCL3 ZBTB46 MAP3K8 TRIM65 ACVR1B TPRN SAT1 THBS1 NFATC2 DPF1 MBNL2 RHOBTB1 IRF2BP1 NAMPT USP34 PER2 TM4SF1 NACC1 SH2B3 TRAF3 PKN3 AMD1 SDC4 AHNAK KLF3 SMURF1 LYZ ACTA1 SGK1 CNNM2 GRK3 TTC3 RBM28 FOXA1 TBC1D9B JMJD1C AFDN RASSF5 ABCF1 FOSB TNFAIP8 NR2F1 SOD2 JAK1 TMEM201 DOK4 LDB1 DUSP16 SEMA7A PKP2 UBTF SLC38A2 LITAF IGF2R MTSS1 ADRA1D RNF31 ABLIM3 ACOX1 SGPL1 TEAD1 FBXL19 ZNF787 EIF2S2 FAM43A ICOSLG WWTR1 CLDN19 SQSTM1 AKAP13 SIRT7 ARSA SNRNP70 DCAF6 AMOTL2 DUSP8 SPPL2B PITX1 ZNF516 GCH1 NFKB2 FGFR3 KDM2B JADE2 CEBPA TEDC1 SETX STAT5A UBR4 TBX3 ZNF703 MED1 RIPK2 EHMT2 SYNE2 DHRS2 ZNF768 TRIM47 KLHL36 DIP2B HSPA8 TPM1 SAMD4A KIF5B BMF ATF3 MGAT5 SPINDOC PTGES2 KYNU IER3 IKBKE PTPRK RFFL PCGF2 SLC12A9 ZNF775 UBXN7 PLPP3 ARL4D TNS2 LPAR6 BBC3 ULK3 BAIAP2L1 PTP4A1 CNOT9 DDX51 GLYCTK IFNGR1 JAG1 PNRC1 SERPINE1 CDK12 RCL1 MED9 MYH10 B4GALT1 TMEM161A PARVA NET1 BSDC1 KIRREL2 STK17A RASD1 GRB10 DST WWC1 SALL1 BAHD1 MNT CARD10 AKAP1 PLAU ERN1 TGFBR3 TMEM203 PPP1R37 ZBTB7B PATJ HLF NOTCH2 DLG1 PROX1 GGT7 MLXIPL GIGYF1 TTBK1 HDAC7 ZBTB21 CCDC69 PLEKHG6 MYO15B CEMIP2 NR2F2 GATA2 TRIM69 NFKBIB APOB RASSF7 TOP1 RAC3 MAP1B UHRF1 RRS1 NFKBIE NFKBIZ ELF3 ADGRG6 PGP SFI1 PIK3C2B VEGFA DUSP7 ALDH18A1 ANXA7 FSCN1 ERF KIF1B LPIN1 CCDC85B DYNLL2 TASOR2 ALDH16A1 HR ESRP2 TBL1X ACSL4 PCYT2 CX3CL1 REEP4 CREB3L2 NR1D1 GRB7 PIM1 CNKSR3 ZC3H12D IL17RB TMEM121 FAF2 PSME1 CDC14B NF1 PNPLA3 PPP2R1B LRFN1 ZNF217 RPL6 GK ADRA2C KSR1 LZTS2 ZBTB38 LPIN3 IRAK2 LRRC1 PHLDA1 ARHGEF40 LRRC45 MYCBP2 FBXO6 ZNF512B TRIB1 SH3GLB1 SOX13 NT5DC2 BIRC2 GRK2 PDE4DIP USP16 OXER1 TARS1 SLC2A4RG MTCL2 MON2 SH2B1 KLF16 WSB1 NUP153 CCDC106 CLDN1 KIAA1671 EDN1 HAUS5 NME4 SMG1 MDM2 PPP1R16A LCA5 LPGAT1 MOB3C PATZ1 MMD AMPD2 LMTK3 SMTNL2 GCNT1 LMTK1 SERPINA3 FAT1 TIFA XBP1 TROAP FKBP1A MT1G OSMR CHD4 LAD1 TNFAIP1 PLEKHG3 ZFHX3 ZNF503 PDGFB TBKBP1 C1S JUN CEBPD KLF6 ZNFX1 TANC1 SPTAN1 ESRRA PPP1R9B TNFRSF9 CNTNAP1 OPTN MDN1 CCDC86 ARID5B TNIP1 KMT2C PEG3 EPS8L2 IL1R1 IRF1 ASB2 ITPR1 EVPL ENPP1 RARG TRIM15 SORBS3 ADRM1 AKAP12 TNFRSF10B KMT2A RHOBTB2 AJUBA TRIP10 PHETA1 PRRC2C PSME4 DCDC2 EGFR NHERF2 FOXA2 FERMT2 CLIC4 MICALL2 CDR2 LGALS1 NR2F6 SLC30A1 WDR81 ACSM3 IRS1 KRTAP4-4 DUSP10 DNAJA1 SPTBN1 RXRA PDGFA NSMF TP53 TBC1D24 ARHGEF12 CEP170B BIRC3 BIRC6 IGF1R CRYAA NUAK1 ARID5A CDKN2B INPP5E UGGT1 TAB2 MED25 LMO7 SIK1 IL6ST TNK2 TMBIM1 RHBG NCOA4 UBN1 IGF2BP1 CISH ACTB SPOUT1 KLF10 NFKB1 ARCN1 MYC TTC27 ARMCX3 THAP11 BRAT1 BATF RIN1 HERC1 ZC3H12A KANK2 FHOD1 TOR4A HUWE1 TPP2 SLC39A10 TEPSIN CCN2 PLK3 RSAD1 TXNIP
Column: 13073_2022_1036_MOESM10_ESM.xlsx-Liver_TNFa-Gene

Genes (842): LOX KIF20B CELSR1 ZNF207 NOCT PVR KMT5A MFHAS1 CCN1 MACF1 NUFIP2 MRPL50 USP13 GCC2 FUOM HSPA8 TJP2 ALDH3B1 E4F1 PHLDA1 SPRED1 ZDHHC5 CCM2 VEZF1 POLR3D SIK1 INTS6 ZNF516 USP36 MVP CXXC5 MAFB BYSL NUPR1 KAZN ZFP36L1 ICAM1 LPAR6 ZNF703 NFKBIZ RASSF3 SORL1 TGFA PHLDB1 CEMIP2 PTPN9 IER3 MARCKS RBMS1 NAB2 ATF3 BTG2 DNAJA1 ARID5B SUMF2 TOP1 KDM7A TNFRSF10A MALT1 SERPINE1 IRS1 SPSB2 SNN RSF1 WDR26 RTKN MAT1A CXADR IGFBP1 TENT5A TBX2 ENC1 LZTS2 ZNF517 CDC42EP1 SPRY2 DNAJA2 GFPT1 ZC3H12D ADCY9 APBB2 TACC1 TMEM39A PDGFB SHH DDAH1 PRKAA2 AMT GUCD1 FAT1 TMEM167A CDS2 ALDH1B1 CYP1A1 SLC2A8 AGPS APOH MBNL2 TAT MDM2 PIM2 TADA1 ECT2 ETS2 LAMB1 SH2B3 KCNF1 ADRA2C SLC2A1 SETX RBM33 UTP15 MON2 HNMT GCNT3 ELOVL6 CAVIN2 CHST3 PLSCR1 LEPROTL1 CNOT9 STC2 ZFTRAF1 CSF1 SPRY4 SPATS2L ST3GAL6 FOXO1 ITPRID2 CDK19 AMD1 RGS3 KMT5C BTAF1 RGMB FLCN ZNF688 SLC7A5 ZNF775 PIK3R1 ZFX GDPD5 PDPK1 LDLR NFAT5 PLEKHG3 ROCK2 LITAF KALRN ASXL2 HIVEP1 JAG1 APOB B3GNT2 ARID4B NCOA4 TBC1D8 NOP2 FOXA2 ZFYVE1 FOXA3 ST3GAL1 BORCS6 RASA2 KRT18 DDX5 AEN MLLT6 VEGFA DUSP1 TGIF1 KIAA1671 ANKRD10 UBL4A HMGCS1 ARHGEF40 PTGES2 LCOR AMDHD1 HSPA12A DNTTIP1 MAP3K1 HIC1 SHB IL1RAP RALGAPA1 ARRDC3 ZNF24 ACSL4 ARCN1 GSTZ1 ZNF792 AXIN2 TASOR2 MAT2A PAQR9 CARD10 JUNB WAC MYADM PLA2G2A TSC22D1 ZFAND5 PPP1R9B CCND2 DUSP4 FOSB KLHDC2 RNF146 DAB2 SC5D AKR7A2 PIP4K2B FBXO31 HABP4 ANKRD40 CHIC2 BMF KLF6 UBR3 ATP7B APOA5 VAT1 PLSCR4 TRIM8 RNF144B DHX15 RCAN1 OSMR HMGCR PDLIM5 RETREG2 GLS SRARP BTBD3 PHF1 ZFP36 ACSL3 ELK4 HERPUD1 DPYSL2 MTMR4 PJA2 TRIB1 LGR5 IRAK2 TRIM65 ATP13A3 CNOT8 ATP1B1 KMT2C RPL7L1 CDK17 RBMXL1 IGF2BP1 TMEM161A LIMK2 EGLN1 TEX10 EVA1A NOP58 PIK3AP1 KIF5B DCP2 IRF2BPL MAFG HNF1B ARHGEF16 MSL1 TRIM45 TMCC1 TNFAIP3 PUM2 UBASH3B ANGPTL4 BCL2L1 EPAS1 CHLSN ASB1 TMF1 SIAH2 NR1D1 FOXP1 CRIM1 CSGALNACT2 HOMER1 ARL4A LTBR RNF43 LRRC8A LRP6 RHPN2 AHCTF1 DUSP3 SMAD7 ERF IDH2 TCF12 SERTAD2 C19orf44 ARL8A EDN1 CREB3L2 CHD1 KLHL23 DUSP6 RBM25 JMJD6 ETV5 CCN2 GABRE GLUL CDC14A CYB5A LYAR TRIM26 DST ZBED1 FZD5 SEC23IP UBTF GPRC5C IFNGR1 FAXDC2 TBC1D2B GRB7 XBP1 NLRX1 MTCL2 RPRD2 ANKS4B SDC3 SOX4 PPTC7 IER2 TXNIP ZNF443 ARRB2 LUZP1 KLF16 MISP KDM6B IL1RN CLDN1 TRIP10 PARP12 LTV1 RC3H1 NUP50 ERN1 SLC7A11 AP5B1 AFF4 PRP4K CCDC86 SLC7A2 ELK3 WWC2 RAPGEF5 DPF2 DEPP1 ITPRIP SOS1 GLRX PRKAA1 SLC7A1 HES1 EML4 LMO7 TBC1D4 STAT2 CAVIN1 PBXIP1 MLX PTAR1 CEBPG GPR119 NR4A1 BTN2A1 MARK2 TOB1 CCNL1 AFDN TRIM24 ARID3A SH3RF1 PTRH2 TP53RK PITX1 MYC CEP350 PPP1R15A NOP16 CHST15 DDX42 NUAK2 NDEL1 TRIM71 ZKSCAN1 PPFIBP2 GOLGA4 SH2D4A UBP1 SMG1 HAL EIF4A1 MIDEAS ERBB3 SOAT2 SH3D19 PLEKHA1 SIRT7 PIK3C2B NOC3L WSB1 RAB17 H1-0 HIPK2 NCR3LG1 ZFHX3 HIF1A SLC3A2 EPOP ITGA2 RASSF7 H2AC6 SMTNL2 CLDN19 ZNF622 C1orf116 USP6NL NFKBIE ARHGEF2 GK ZBTB38 BHLHE40 INPP1 RASD1 TGOLN2 OTUD4 FOXN2 TTC17 ATP2A2 NET1 USP16 BDP1 FOXN3 NR0B2 ATAD2 VGLL4 SLC38A1 VPS54 SOWAHC ZBTB4 TBX4 BAMBI RAD1 TNKS2 ATP2B1 CLK1 SACK1D NEU1 AARS1 RPF2 CCDC68 RFFL GALNT6 FBLIM1 ABHD6 MIEF1 THBS1 HELZ ARL4D CDKN2B RRN3 PIK3R3 HK2 BAG3 GADD45B TRIM27 SPEN DHRS2 SLC4A7 ENPP1 LYZ ARHGEF3 LARP4 DDX31 PPP1R15B URB2 DCXR RCOR1 CDR2 RHOB ELOA PDGFRB FDXR TNFRSF10B IPO4 STK17A WWTR1 AURKA CHORDC1 SEMA4C TANK ZNF217 ASH1L RBM24 NCOA5 PHC2 NFE2 GNAI1 PTCH1 ZNF436 CDKN2C ANG PUM3 TRIM15 SHFL POLR1G TRIM35 EIF1 AKAP9 GPC1 ZC3H4 LRP8 NIPBL RANBP2 NUDT18 SKIL TNPO2 UBA6 PTPRK HOMEZ TSKU LRCH1 CLINT1 ACVR2B STARD13 TNFRSF12A OAS1 ETV6 ALDH3A1 DUSP16 NUP98 IL1R1 HSD17B12 ERRFI1 ZNF92 SLC38A2 RBM12 TLE3 FAM184A ANKLE2 MIDN RIOK1 HLF HSPA1B GATA2 DDX3X HEG1 NT5E PDE12 SLC25A25 CITED2 SYNCRIP MRPL10 PTP4A1 DYRK2 HMGCL MINDY2 PLIN2 CEBPB PHYHIP TEDC1 NCEH1 IL11 EGR1 ADRA1D NR3C1 SOD2 CBL PRRC1 RORC AP1AR DUSP11 IL4R C1orf198 BNIP2 LRRFIP1 SPRED2 CTDSP1 LRRC25 MTAP TFPI E2F3 GADD45A MBNL1 ASB2 TENT4A LMTK2 BIRC2 GOLGA3 PROSER2 CYCS KLF5 DDX21 CEACAM1 PER2 TPRA1 ABCC6 SINHCAF RNF4 SESN2 SH3BP1 DDI2 DNAJB9 TRIB3 MGA AVL9 NCOA7 TGFBR3 TUBB1 NSUN2 PTPN3 KLF11 LIN54 PLK3 MRAS CDC25A RHOBTB1 MSMO1 MCM2 UBOX5 DCUN1D3 YTHDF1 RYK FNIP2 ZNRF3 HDHD3 PARS2 PEG10 WNK4 CORO2A SLC20A1 FAM8A1 FKBP14 PCGF5 TPP2 EDEM1 DDAH2 CHSY1 BCAT2 PPARGC1A FOXRED1 SRSF6 GFI1 QDPR FNDC3B ALDH1A1 SLC51B INSR CMIP CERS4 DNMT3B CRY2 LUC7L3 ZNF133 CTSA TM4SF1 CRNKL1 FAM110B RIF1 WDCP LGALS8 PRPF38B TET3 KLHL18 SAT1 GDF15 KANK1 KBTBD2 BCL6 TTC39B ALG2 ZNF408 CEBPZ ABHD12 PRKAR1A CCNJL NECTIN3 TMEM37 GRAMD1A MAFK AHR ETNK1 FASTKD5 ADAMTS4 FRMD4B NEDD9 LRG1 KCNJ10 ETV4 SOCS1 PLEKHO2 SGK1 TNFRSF1A MACROD1 HNRNPF TRAF4 GSE1 AVPI1 ONECUT2 XIAP PUM1 ARHGAP21 SOCS2 LMTK1 TGFBR2 SELENOS DNAJB1 ZC3H12A NPC1 STOM ZMYND8 TNS2 MEF2D MGAT5 CLIC1 IRF2 LEO1 JUN MPZL2 EGR4 TLR4 NAT8 DDX3Y TLNRD1 HECTD1 SUCO NIFK HSD17B2 PPP2R2C IRF2BP2 INPP5F AXL MAPK6 RNF44 PHETA1 ATXN7 MAP2K3 CCND1 INSIG2 BRIX1 CUEDC1 PPP1R10 NOTCH1 TSC22D2 PIM1 ADGRG1 ID1 NKD2 PSMD2 IGF1R ATL2 CIRBP CHML HIPK1 NR2F1 ZNF275 CBX5 HMOX1 GOLPH3 SPAG9 TNFRSF10D SPRY1 PGF MGST2 AMMECR1L ZBTB10 DSP GAPVD1 NUAK1 HNF4A PAQR8 TCF7L2 LRFN1 NIP7 PRKAB1 AMOTL2 WDR43 FGL1 FOSL1 TNS4 NFKBIA IMP3 GCH1 PCDH1 EPO SON JMJD1C TRMT10C CBX4 PELI1 CCDC117 HSPH1 GPATCH2L FOS SOCS6 PDE4DIP HBP1 FSCN1 DAG1 RBBP8NL UTRN MCL1 SLC19A2 PCM1 DUSP7 C11orf68 ST3GAL2 BMP4 NRIP1 PMAIP1 TRIM47 BOD1L1 ATF2 SLC39A14 STRN3 CDON HNF4G CEBPD PROX1 IGFALS AIMP1 CFLAR EPHA2 SERPINB9 NUP153 TEP1 PHIP H3C4
Column: 13073_2022_1036_MOESM10_ESM.xlsx-Liver_U012-Gene

Genes (54): BHLHE40 AKAP9 ABCA1 LAMP1 CITED2 NFATC2 FOSB NCR3LG1 DYNLL2 EP300 ICAM1 SLC30A1 APOA1 IL1RN TRIM24 IRS1 BCL9L LMO7 UBTF SERPINE1 EPAS1 HNRNPM KCTD7 UBL4A ALB TNFAIP3 SORL1 PLA2G2A UCK2 EPO CDON PSMD2 CTNNB1 CALR HMOX1 TUBB1 CDC42EP1 CTDSP1 IL1R1 SMG1 TNS1 IRF2BP2 KLF16 NEDD9 QDPR SOCS1 GTF2I NFIL3 PROX1 CBL AHNAK EIF4H UTRN GPAM
Column: 13073_2022_1036_MOESM10_ESM.xlsx-Liver_WORT-Gene

Genes (16): CTNNB1 EPAS1 IL1RN CTDSP1 IL1R1 HNRNPM FOSB IRF2BP2 EP300 TUBB1 TNS1 UTRN HMOX1 PSMD2 APOA1 LAMP1
Column: 13073_2022_1036_MOESM10_ESM.xlsx-Liver_WORT-Interactor_Names

Genes (28): PPP4R1 JAG2 CTNND1 RAB11FIP2 UBE2H P4HA2 BCOR RPS27L TRIM69 H1-0 SF1 ZC3H6 FGFR4 MYH6 NOTCH1 CDKN1C SRRT IRF2BP1 PRMT2IP IFI16 SPRY2 RDH11 DLL1 LIPG H1-2 UBTD1 GSE1 CHD3
Column: 13073_2022_1036_MOESM10_ESM.xlsx-Muscle_ADIP-Gene

Genes (123): TLN1 ARHGEF2 VCL PLEC EWSR1 SIX2 OGA ITPRID2 KIF23 MSL1 HUWE1 PML SRCAP NISCH TFE3 UAP1L1 ACVR1 RUSC2 SPTBN1 DNAJB1 CEP170B TIGD5 EAPP LIMS1 MED4 CEBPG ITGA5 EIF5 CORO1C TLE3 HEY1 GEM UBC RBM12 GAS1 FHL3 TENT5A FOSL2 TMEM201 ELF4 NR2F2 CCN1 ACLY FASN APPBP2 SUMO1 AHR HMOX1 GDF15 ALAS1 HK2 TGFBR2 HERPUD1 SOCS1 MYO1E MYCL PLEKHO1 ZBTB7B DKK1 GPX8 AMIGO2 NUPR1 LMO7 WEE1 KLF11 SRF MYC EFNB2 PCF11 MYH9 PLCG1 GET4 ZBTB7A SOCS5 HSCB ATF4 DUSP10 STK17B DUSP4 ZNF622 DDIT4 MIS18BP1 IVNS1ABP ERRFI1 TXNIP ARF6 JAG1 IRS1 TGFB3 PEG10 TNIP1 CLK1 SLC39A10 SGK1 ZBTB4 WDR1 ACTN1 GTPBP4 MET RGMB NHERF1 RHOB UHRF1 CAV2 HAS2 NOTCH3 RDH11 PPP1R10 ALDH1B1 NR1D2 RAPH1 CKAP4 YWHAH PSAT1 LIPG CAVIN1 SPRY2 MTHFD2 TSC22D3 SF3B1 ZNF703 CBL PPFIA3
Column: 13073_2022_1036_MOESM10_ESM.xlsx-Muscle_ATOR-Gene

Paper: PMC8925074 (part 7 of 11)
